Paper: PMC4640223
Source: Rummagene, which extracts columns of genes from supplementary tables. Genes are given as human symbols even where the study used another organism, and not in the table's order.

Column: 12918_2015_Article_226.nxml--Mediator
Caption: < 0.05, following correction for multiple comparisons in concentration during lactation were noted for IL-**1**  Cytokine and hormone concentrations throughout lactationIL-1αIL-1βIL-2IL-3IL-4IL-5IL-6IL-9IL-10IL-12 (p40)IL-12 (p70)IL-13IL-17EotaxinG-CSFGM-CSFIFN-γKCMCP-1MIP-1αMIP-1βRANTESTNF-αE2P4PRL
Genes (14): CALCA, CCL2, CCL5, IL10, IL13, IL17A, IL2, IL3, IL4, IL5, IL6, IL9, OCA2, PRL

Column: 12918_2015_Article_226.nxml--Cytokine
Genes (11): CALCA, CCL2, CCL5, IL10, IL13, IL17A, IL2, IL5, IL6, OCA2, PRL
